Paper: PMC7982650 (part 15 of 45)
Source: Rummagene, which extracts columns of genes from supplementary tables. Genes are given as human symbols even where the study used another organism, and not in the table's order.

Column: Data_Sheet_2.xlsx-Table_S6-Unnamed_1
Caption: (Ishigaki et al., 2020). The details of the two GWAS data are provided in **Supplementary Table 1**  Click here for additional data file
Genes (2028): A2M, AAK1, ABCA1, ABCC1, ABCC5, ABCG1, ABHD12, ABHD8, ABI1, ABI3, ABL2, ABR, ABRACL, ACAP2, ACE, ACER3, ACOD1, ACOT11, ACP2, ACP5, ACRBP, ACSL1, ACTB, ACTG1, ACTR2, ACTR3, ADA2, ADAM17, ADAM28, ADAM8, ADAM9, ADAMDEC1, ADAP1, ADAP2, ADCY3, ADCY7, ADGRE1, ADGRE2, ADGRE5, ADISSP, ADM, ADORA3, ADPGK, ADPRH, AFF1, AFG2B, AGAP3, AGO4, AGRP, AGTRAP, AHCYL1, AIF1, AIM2, AKAP10, AKAP13, AKIRIN2, AKNA, AKR1A1, AKR1B1, ALCAM, ALDH3B1, ALDOA, ALG2, ALOX15B, ALOX5, ALOX5AP, ALPK1, AMD1, AMDHD2, AMPD3, ANAPC7, ANKH, ANKRD22, ANKRD37, ANKRD44, ANKRD66, ANKS1A, ANP32B, ANXA1, ANXA11, ANXA2, ANXA5, AOAH, AP1B1, AP2A2, AP2S1, APAF1, APBA3, APBB1IP, APBB3, APH1B, APLP2, APOBEC3C, APOBR, APOL4, APPL1, ARAP1, ARAP2, AREG, ARHGAP10, ARHGAP15, ARHGAP17, ARHGAP18, ARHGAP22, ARHGAP25, ARHGAP26, ARHGAP27, ARHGAP30, ARHGAP45, ARHGAP9, ARHGDIA, ARHGDIB, ARHGEF2, ARL11, ARL2, ARL4C, ARL5B, ARL6IP1, ARL6IP5, ARL8A, ARL8B, ARNT, ARPC1B, ARPC2, ARPC3, ARPC4, ARPC5, ARPIN, ARRB1, ARRB2, ARRDC2, ARRDC5, ASAH1, ASCL2, ASRGL1, ATF3, ATG16L2, ATG3, ATG4C, ATG7, ATM, ATP10D, ATP13A2, ATP1B3, ATP2B1, ATP5F1E, ATP5MC2, ATP6V0A1, ATP6V0B, ATP6V0D1, ATP6V0D2, ATP6V0E1, ATP6V1A, ATP6V1B2, ATP6V1C1, ATP6V1F, ATP6V1G1, ATP8B4, AURKC, AVPI1, AXL, B2M, B3GALT4, B3GNT2, B3GNT5, B3GNT7, B3GNT8, B4GALT1, BAG3, BASP1, BATF3, BAX, BAZ1A, BBS5, BCAT1, BCL2A1, BCL2L13, BECN1, BEST1, BET1L, BHLHE40, BHLHE41, BICD2, BIN2, BIRC6, BLOC1S1, BLOC1S2, BLOC1S6, BLVRA, BLVRB, BMF, BMP2K, BNC2, BNIP2, BNIP3L, BRCA2, BRI3, BRI3BP, BST1, BST2, BTF3L4, BTG2, BTN2A2, C19orf38, C19orf84, C1QA, C1QB, C1QC, C1orf162, C1orf54, C2CD2L, C2orf68, C3AR1, C5AR1, C5AR2, C6orf120, C6orf62, C9orf72, C9orf85, CAB39, CABP4, CACNA2D3, CACNA2D4, CACUL1, CALCR, CALHM6, CALM2, CALM3, CAMKK1, CAP1, CAPG, CAPNS1, CAPZA1, CAPZA2, CAPZB, CARD16, CARD6, CARD8, CARD9, CASP1, CASP4, CASP5, CASS4, CATSPER1, CBFB, CBL, CCDC112, CCDC170, CCDC28A, CCDC88A, CCL13, CCL17, CCL18, CCL19, CCL2, CCL23, CCL3, CCL3L1, CCL3L3, CCL4, CCL4L2, CCL7, CCL8, CCM2, CCNG2, CCNI, CCR1, CCR5, CCRL2, CCSAP, CD14, CD163, CD163L1, CD164, CD180, CD1B, CD1C, CD1D, CD1E, CD200R1, CD209, CD22, CD274, CD28, CD300A, CD300C, CD300E, CD300LB, CD300LF, CD302, CD33, CD36, CD37, CD38, CD4, CD40, CD44, CD47, CD48, CD52, CD53, CD58, CD59, CD5L, CD63, CD68, CD72, CD74, CD80, CD81, CD82, CD83, CD84, CD86, CD9, CD93, CDC25B, CDC42, CDC42EP2, CDC42EP3, CDC42SE1, CDC42SE2, CDCP1, CDK11B, CDK2AP1, CDV3, CEACAM21, CEACAM4, CEBPB, CEBPE, CELA1, CELF2, CEP15, CEP170, CEPT1, CERS6, CETP, CFAP410, CFAP97D1, CFD, CFL1, CFLAR, CGAS, CH25H, CHCHD6, CHIT1, CHKA, CHMP1B, CHMP3, CHMP4A, CHMP4B, CHMP5, CHRNE, CHST11, CHST15, CIITA, CIMAP1B, CIRBP, CIROZ, CISD2, CITED2, CKLF, CKS2, CLEC10A, CLEC12A, CLEC2B, CLEC4A, CLEC4D, CLEC4E, CLEC5A, CLEC7A, CLIC1, CLIP4, CLK1, CLN8, CLTA, CMIP, CMKLR1, CMPK2, CMTM3, CMTM6, CMTM7, CNDP2, CNEP1R1, CNPY3, CNRIP1, CNTRL, COL8A2, COLEC12, COLGALT1, COMMD9, COQ2, COQ7, CORO1B, CORO1C, CORO7, COTL1, COXFA4L3, CPEB4, CPED1, CPM, CPNE9, CPOX, CPVL, CR1, CR1L, CREB5, CREBL2, CREBRF, CREG1, CRHBP, CRTAM, CRTAP, CRYBB1, CSDE1, CSF1R, CSF2RB, CSF3R, CSGALNACT2, CSK, CSRNP1, CST3, CST6, CSTA, CSTB, CTBP2, CTBS, CTDNEP1, CTNND1, CTSA, CTSB, CTSC, CTSD, CTSH, CTSL, CTSS, CTSZ, CTTNBP2NL, CUEDC2, CUL9, CXCL1, CXCL10, CXCL11, CXCL12, CXCL16, CXCL2, CXCL3, CXCL8, CXCL9, CYB561A3, CYB561D2, CYB5D1, CYB5R1, CYB5R4, CYBA, CYBRD1, CYFIP1, CYLD, CYP2S1, CYP4V2, CYRIA, CYRIB, CYTH4, CYTL1, DAB2, DAPK1, DAPP1, DARS1, DAZAP2, DBNL, DCK, DCLRE1B, DCP2, DCSTAMP, DCTN1, DDAH2, DDX5, DDX60L, DEF6, DEGS1, DENND1C, DENND2D, DENND3, DENND4C, DENND6B, DHDDS, DHDH, DHRS9, DICER1, DISC1, DLEU7, DLG4, DLGAP3, DMXL2, DNAAF1, DNAAF9, DNAJA4, DNAJB1, DNAJB6, DNAJC11, DNAJC5B, DNASE2, DNASE2B, DOCK10, DOCK2, DOCK4, DOCK5, DOCK8, DOK1, DOK2, DOK3, DPEP2, DPEP3, DPP7, DPYD, DPYSL2, DRAM1, DRAM2, DRC10, DSC2, DSE, DTX2, DUSP1, DUSP2, DZIP1L, EAF2, EBI3, ECM1, EDEM2, EEIG2, EFHD2, EFR3A, EGR1, EGR2, EGR3, EGR4, EHBP1L1, EID2, EIF2AK3, EIF4A1, EIF4A3, ELAVL1, ELAVL4, ELF1, ELL, ELL2, EMB, EMILIN2, EMP3, ENPP2, ENTPD1, EPB41L2, EPB41L3, EPHB2, EPS15, EPSTI1, EREG, ERICH1, ERO1B, ERP44, ETNK1, ETS2, ETV3, ETV5, ETV6, EVA1B, EVI2A, EVI2B, EVL, EYA2, F13A1, FABP3, FABP5, FAM110A, FAM111A, FAM117B, FAM13A, FAM20A, FAM32A, FAM53B, FAM78A, FAR1, FAR2, FAU, FBXL15, FBXW11, FCAR, FCER1G, FCER2, FCGBP, FCGR1A, FCGR2A, FCGR2B, FCGR3A, FCGRT, FCHO2, FCHSD2, FCN1, FERMT3, FERRY3, FES, FEZ1, FEZ2, FFAR2, FFAR3, FFAR4, FGD2, FGD3, FGD4, FGFR1OP2, FGL2, FGR, FHAD1, FHIT, FIG4, FILIP1L, FKBP15, FKBP5, FLI1, FLII, FLVCR2, FMN1, FMNL1, FMNL2, FMNL3, FNBP1, FNDC10, FNIP2, FOLR2, FOS, FOSB, FOSL2, FOXN3, FOXO3, FOXRED2, FPR1, FPR2, FPR3, FRMD4A, FRMD4B, FSCN1, FTCDNL1, FTH1, FTL, FUCA1, FXYD5, FYB1, FZD1, FZD2, G0S2, GAA, GAB2, GABARAP, GADD45B, GAL3ST4, GALC, GALNT6, GALNT7, GAPT, GAS2L3, GAS6, GAS7, GASK1B, GBGT1, GBP1, GBP2, GBP4, GBP5, GCA, GCNT1, GDE1, GDI2, GEM, GEMIN6, GFRA2, GGA1, GGA2, GIMAP1, GIMAP2, GIMAP4, GIMAP5, GIMAP6, GIMAP7, GIMAP8, GIT2, GLIPR1, GLIPR2, GLMP, GLRX, GLS, GLUL, GM2A, GMEB1, GMFG, GMIP, GNA13, GNA15, GNAI2, GNAI3, GNAQ, GNAS, GNB1, GNB2, GNB4, GNG10, GNG2, GNG5, GNGT2, GNPDA1, GNPTAB, GNS, GOLGA1, GP1BA, GPATCH2L, GPBAR1, GPCPD1, GPD2, GPNMB, GPR132, GPR137B, GPR141, GPR155, GPR183, GPR42, GPR65, GPR84, GPR85, GPRIN3, GPSM3, GPX1, GPX4, GRB2, GRIN3A, GRIP1, GRK2, GRK3, GRN, GSAP, GSDMA, GSDME, GSN, GSTP1, GTF2H3, GYG1, GYPC, GZF1, HACD4, HAGHL, HAMP, HAUS4, HAVCR2, HBEGF, HCAR2, HCAR3, HCK, HCLS1, HCST, HDAC9, HEATR3, HECA, HENMT1, HERC3, HERC5, HERPUD1, HES1, HEXA, HEXB, HGF, HIF1A, HIPK3, HK1, HK2, HK3, HLA-A, HLA-B, HLA-C, HLA-DMA, HLA-DMB, HLA-DOA, HLA-DPA1, HLA-DPB1, HLA-DQA1, HLA-DQA2, HLA-DQB1, HLA-DQB2, HLA-DRA, HLA-DRB1, HLA-DRB5, HLA-E, HMG20B, HMOX1, HNMT, HOMER1, HOMER3, HPGDS, HPS1, HPS3, HPS5, HPSE, HRH1, HRH2, HS2ST1, HS3ST1, HS3ST2, HSBP1, HSD17B14, HSP90AA1, HSPA1A, HSPA1B, HSPA1L, HSPA6, HSPBAP1, HSPH1, HTR2B, HTR7, HTRA4, HVCN1, ICAM1, ICAM4, ICAM5, ICOSLG, ID2, IER2, IER3, IER5, IFFO1, IFI16, IFI27L2, IFI30, IFI44, IFI44L, IFI6, IFIH1, IFIT2, IFIT3, IFITM10, IFNGR1, IFNGR2, IGF1, IGFLR1, IGSF21, IGSF6, IKZF1, IL10, IL10RA, IL10RB, IL12RB1, IL15, IL16, IL18, IL18BP, IL1A, IL1B, IL1R2, IL1RN, IL2RA, IL4I1, IL6, IMPDH1, INAFM2, ING3, INO80B, INPP5D, IPMK, IQGAP1, IQGAP2, IRAG2, IRAK3, IRF2, IRF5, IRF8, IRS2, ISCA2, ISG15, ISG20L2, IST1, ITGA4, ITGA9, ITGAD, ITGAL, ITGAM, ITGAX, ITGB2, ITLN1, ITM2B, ITPKB, ITPRIPL2, ITSN1, ITSN2, IVNS1ABP, JAK2, JAML, JDP2, JPT1, JUN, JUNB, JUND, KANSL1, KBTBD8, KCNAB2, KCNE1, KCNE3, KCNJ10, KCNJ2, KCNJ5, KCNK13, KCNK6, KCNMA1, KCNMB1, KCNMB4, KCNN4, KCNQ1, KCTD12, KDM2B, KDM6B, KIAA0513, KIAA0930, KIAA2013, KLF2, KLF4, KLF6, KLF7, KLHDC7B, KLHL6, KMO, KNSTRN, KRT36, KYNU, LACC1, LACTB, LAG3, LAIR1, LAMP1, LAMTOR1, LAMTOR3, LAMTOR4, LAP3, LAPTM5, LARP7, LAT2, LCP1, LCP2, LEP, LFNG, LGALS1, LGALS2, LGALS3, LGALS3BP, LGALS9, LGMN, LHFPL2, LIAS, LILRA1, LILRA2, LILRA4, LILRA5, LILRA6, LILRB1, LILRB2, LILRB3, LILRB4, LILRB5, LIMD2, LIMK1, LIMS1, LINGO3, LIPA, LITAF, LMF1, LMO2, LOXL3, LPAR1, LPAR5, LPAR6, LPCAT1, LPCAT2, LPL, LPXN, LRCH4, LRFN4, LRMDA, LRP1, LRRC25, LRRC39, LRRC8C, LRRFIP1, LRRK1, LRRK2, LSP1, LST1, LTB4R, LTBR, LTC4S, LXN, LY6E, LY75, LY86, LY96, LYL1, LYN, LYPLAL1, LYSET, LYSMD2, LYVE1, LYZ, M1AP, M6PR, MACC1, MACROH2A1, MAF, MAFB, MAFF, MAMDC2, MAML2, MAN2B1, MANBA, MAP1LC3B, MAP2K1, MAP2K3, MAP3K1, MAP3K11, MAP3K3, MAP3K5, MAP3K8, MAP7D1, MAPKAP1, MAPKAPK3, MAPRE1, MARCKS, MARCO, MARVELD1, MAT2A, MATK, MAVS, MAX, MB21D2, MBD2, MBNL1, MBP, MBTD1, MCL1, MCOLN1, MCOLN2, MCRIP1, MCTP1, MCUB, MDFIC, ME1, ME2, MED13L, MEF2A, MEF2C, MEFV, MERTK, METRNL, METTL22, METTL9, MFAP5, MFHAS1, MFNG, MFSD1, MFSD11, MFSD12, MFSD2A, MGAT1, MGAT4A, MGAT5, MGLL, MICAL1, MICOS10, MIDN, MILR1, MIS18BP1, MITF, MKLN1, MKNK1, MLKL, MMD, MMP1, MMP14, MMP19, MMP24OS, MMP25, MMP9, MNDA, MNMIP1, MOB1A, MOB1B, MOB3A, MOB3C, MORC1, MPEG1, MPHOSPH6, MPPED2, MPV17L2, MR1, MRAS, MRC1, MRC2, MRO, MRRF, MS4A14, MS4A4A, MS4A4E, MS4A6A, MS4A7, MSL1, MSR1, MT1F, MT1H, MT2A, MTFMT, MTHFD2, MTHFR, MTMR14, MTMR6, MTPN, MVB12B, MX1, MX2, MXD1, MXI1, MYCBP2, MYL6, MYO1F, MYO5A, MYO7A, MYO9B, MYOF, MYZAP, N4BP2L1, NAAA, NABP1, NAGA, NAGK, NAIP, NAMPT, NANS, NAP1L1, NBEAL1, NBN, NBPF14, NCEH1, NCF1, NCF2, NCF4, NCKAP1L, NCKAP5, NCOA4, NCOA6, NCOR2, NCR3LG1, NCSTN, NDST3, NECAP2, NFAM1, NFATC1, NFATC2, NFE2L2, NFE2L3, NFIL3, NFKB1, NFKBIA, NFKBID, NFKBIE, NFKBIZ, NHLRC3, NICOL1, NIN, NINJ1, NIPSNAP2, NKAPL, NLN, NLRC4, NLRP3, NME8, NMI, NOAZFP, NOD2, NOP10, NOTCH2, NPC2, NPHS1, NPL, NPRL3, NR1H3, NR4A1, NR4A2, NR4A3, NRIP3, NRP1, NRP2, NRROS, NSMAF, NT5DC1, NTAN1, NUBP1, NUBPL, NUDT1, NUDT16, NUDT18, NUP214, NUP58, NUP62, NUP85, OAS1, OAS2, OAS3, OAZ1, OAZ2, ODAD3, OGFRL1, OLFML2B, OLFML3, OLR1, OMG, OPN3, OPRL1, OSBPL11, OSBPL1A, OSBPL3, OSBPL8, OSCAR, OSM, OSTF1, OSTM1, OTOA, OTUD1, OTULINL, OXSM, P2RX4, P2RX7, P2RY1, P2RY11, P2RY12, P2RY13, P2RY6, P4HA1, PABPC1, PABPC4, PACC1, PAG1, PAK1, PAK2, PAPOLG, PAPSS1, PAQR8, PARP11, PARP14, PARVB, PARVG, PBX3, PCBP1, PCBP2, PCOLCE2, PDCD1LG2, PDE1B, PDE4A, PDE4B, PDE4DIP, PDE6B, PDE6D, PDE6G, PDGFB, PDGFC, PDK4, PDPN, PDXDC1, PDXK, PEA15, PEAK3, PELI1, PER1, PFDN5, PFKFB3, PFN1, PGLS, PHACTR1, PHACTR2, PHAF1, PHF11, PHLDA1, PHTF2, PI4K2A, PIAS1, PICALM, PIK3AP1, PIK3CD, PIK3IP1, PIK3R5, PIK3R6, PILRA, PIP, PIP4K2A, PIP5K1C, PITHD1, PKD2L1, PKIB, PKM, PKN2, PLA2G15, PLA2G2D, PLA2G4A, PLA2G7, PLAGL1, PLAU, PLAUR, PLB1, PLBD1, PLBD2, PLCB2, PLCL1, PLD3, PLD4, PLEK, PLEKHA2, PLEKHA8, PLEKHB2, PLEKHM2, PLEKHO1, PLEKHO2, PLIN2, PLIN3, PLK3, PLSCR1, PLTP, PLXDC1, PLXDC2, PLXNA1, PLXNC1, PLXND1, PMAIP1, PMFBP1, PMP22, PNPLA6, PNRC1, POGK, POLR1F, POM121, POMP, POU2F2, PPM1M, PPM1N, PPP1CB, PPP1R15A, PPP1R18, PPP1R9B, PPP2R3C, PPP3CA, PPP3R1, PPT1, PRAM1, PRCP, PRDM1, PRELID3A, PRELID3B, PREX1, PRKAB1, PRKACA, PRKACB, PRKAR2B, PRKCB, PRKCD, PRMT2, PRMT6, PRMT9, PRNP, PRPF38B, PRR11, PRR13, PRUNE2, PRXL2C, PSAP, PSMB10, PSMB9, PSTPIP2, PTAFR, PTBP3, PTCRA, PTEN, PTGER4, PTGS1, PTGS2, PTK2B, PTMA, PTPN1, PTPN12, PTPN18, PTPN6, PTPN9, PTPRC, PTPRE, PTPRJ, PTPRO, PTX3, PXDC1, PYCARD, PYM1, QKI, QNG1, RAB10, RAB20, RAB31, RAB32, RAB34, RAB38, RAB39A, RAB3IL1, RAB42, RAB5C, RAB7A, RAB8A, RAB8B, RABGAP1L, RAC1, RAC2, RAD51AP1, RAD9A, RALB, RALGDS, RANBP2, RANBP9, RAP1A, RAP1B, RAP2A, RAP2B, RAPGEF1, RARRES1, RASA1, RASA3, RASA4, RASGEF1B, RASGRF1, RASGRP3, RASGRP4, RASSF2, RASSF3, RASSF4, RASSF5, RB1, RBM15B, RBM47, RBMS1, RBMS2, RBPJ, RBX1, RCAN1, RCBTB2, RCOR1, RCSD1, RECQL, REEP4, REL, RELT, RETN, REX1BD, RGL1, RGS1, RGS10, RGS12, RGS18, RGS19, RGS2, RHBDF2, RHOA, RHOB, RHOBTB1, RHOG, RHOQ, RIC1, RILP, RILPL2, RIN2, RIN3, RIOK3, RIPK2, RIPK3, RIPOR1, RIT1, RNASE1, RNASE2, RNASE6, RNASEH2B, RNASEK, RNASET2, RNF13, RNF130, RNF135, RNF14, RNF141, RNF144B, RNF145, RNF149, RNF166, RNF185, RNF19B, RNF220, RNFT1, RNH1, ROCK1, RPH3A, RPL11, RPL12, RPL21, RPL26, RPL27A, RPL28, RPL35, RPL36, RPLP2, RPP25, RPS11, RPS13, RPS15, RPS15A, RPS24, RPS25, RPS28, RPS3A, RPS6KA1, RPS6KA4, RPS9, RRAGC, RRAGD, RSAD2, RTN1, RTN3, RTN4, RUBCNL, RUFY4, RUMY1, RUMY4, RUNX1, S100A11, S100A4, S100A6, S100A9, S100B, S100Z, SAMD9, SAMD9L, SAMHD1, SAMSN1, SAP25, SAP30, SARAF, SASH1, SCAF1, SCAMP2, SCARB2, SCARF1, SCIMP, SCLT1, SCN1B, SCO2, SCPEP1, SCRN1, SDC3, SDCBP, SDCCAG8, SEC14L1, SECTM1, SELENOP, SELENOT, SELL, SELPLG, SEMA3C, SEMA4A, SEMA4D, SERF2, SERINC1, SERPINB1, SERPINB2, SERPINB6, SERPINB8, SERPINB9, SESN1, SESN3, SETDB2, SETX, SFMBT2, SFR1, SFT2D1, SFT2D2, SFXN3, SGK1, SGK3, SGMS1, SGPL1, SGPP1, SGSH, SGTB, SH2B3, SH3BGRL3, SH3BP1, SH3BP2, SH3BP5, SH3GLB1, SH3PXD2B, SH3TC1, SHTN1, SIDT1, SIDT2, SIGLEC1, SIGLEC10, SIGLEC11, SIGLEC12, SIGLEC14, SIGLEC5, SIGLEC7, SIGLEC8, SIGLEC9, SIK1, SIRPA, SIRPB1, SIRPB2, SIRPD, SKAP2, SLA, SLAMF7, SLAMF8, SLAMF9, SLC11A1, SLC11A2, SLC12A5, SLC15A2, SLC15A3, SLC15A4, SLC16A10, SLC16A3, SLC16A5, SLC16A6, SLC18B1, SLC1A3, SLC1A5, SLC20A1, SLC22A16, SLC24A4, SLC25A11, SLC25A19, SLC25A24, SLC25A36, SLC27A1, SLC29A3, SLC2A5, SLC2A8, SLC2A9, SLC31A2, SLC35F6, SLC36A1, SLC37A2, SLC38A6, SLC39A10, SLC3A2, SLC40A1, SLC43A2, SLC45A4, SLC46A3, SLC49A3, SLC49A4, SLC4A7, SLC4A8, SLC5A3, SLC66A3, SLC6A6, SLC71A2, SLC7A7, SLC7A8, SLC8A1, SLC8B1, SLC9A9, SLCO2B1, SLCO4A1, SLFN11, SLFN12, SMAP2, SMCR8, SMIM3, SMIM30, SMPDL3A, SMYD4, SNAI1, SNAP23, SNAP29, SNAPC1, SNCA, SNN, SNX10, SNX18, SNX2, SNX20, SNX24, SNX29, SNX3, SNX30, SNX5, SNX6, SNX8, SNX9, SOAT1, SOD2, SORL1, SP110, SPART, SPATA7, SPDYA, SPECC1, SPG21, SPHK1, SPHK2, SPI1, SPIC, SPINT2, SPIRE1, SPP1, SPRED1, SPTLC2, SQOR, SRBD1, SRC, SRGAP1, SRGAP2, SRGAP2B, SRGAP2C, SRGAP3, SRGN, ST14, ST18, ST3GAL5, ST3GAL6, ST8SIA4, STAB1, STAC3, STARD13, STARD3NL, STAT1, STAT5A, STK10, STK24, STMN1, STON2, STX11, STX12, STX18, STX4, STX6, STX7, STX8, STXBP2, SUCNR1, SUMO3, SUSD1, SUSD6, SVBP, SWAP70, SYK, SYNGR1, SYNGR2, SYT6, TAB2, TACC1, TAF3, TAGAP, TALDO1, TAMALIN, TANC2, TANGO2, TANK, TAOK3, TBC1D1, TBC1D12, TBC1D14, TBC1D22A, TBC1D9, TBL2, TBXAS1, TCF12, TCHH, TCIRG1, TCN2, TDP2, TEC, TENT2, TENT5A, TEP1, TESK1, TET2, TET3, TFCP2L1, TFEB, TFEC, TFPT, TFRC, TGFA, TGFB1, TGFBI, TGFBR1, TGIF1, TGOLN2, THAP2, THBD, THEMIS2, THOC7, TIAM1, TIFAB, TIGAR, TIMD4, TIMP2, TIPARP, TIPE2, TK2, TLE4, TLN1, TLNRD1, TLR1, TLR2, TLR4, TLR5, TLR6, TM2D2, TM4SF19, TM6SF1, TM9SF4, TMBIM4, TMC6, TMC8, TMCC3, TMED3, TMEM106A, TMEM107, TMEM123, TMEM138, TMEM144, TMEM165, TMEM192, TMEM219, TMEM236, TMEM243, TMEM26, TMEM268, TMEM273, TMEM37, TMEM50A, TMEM51, TMEM60, TMEM62, TMEM80, TMEM86A, TMEM87B, TMEM91, TMEM9B, TMIGD3, TMOD2, TMPRSS13, TMSB10, TMX1, TNF, TNFAIP2, TNFAIP3, TNFAIP6, TNFAIP8, TNFRSF11A, TNFRSF14, TNFRSF1A, TNFRSF1B, TNFRSF21, TNFSF12, TNFSF13, TNFSF13B, TNFSF15, TNFSF18, TNKS2, TNNI2, TNS3, TOR4A, TPD52L2, TPK1, TPM3, TPM4, TPP1, TPT1, TRA2B, TRAF1, TRAPPC1, TRAPPC3, TREM1, TREM2, TREML1, TREX1, TRIM14, TRIM22, TRIM69, TRMT1, TRMT1L, TRPC4AP, TRPM2, TRPS1, TRPV2, TRPV4, TSHZ3, TSPAN14, TSPAN33, TSPAN4, TSPO, TSPYL5, TTC7B, TTYH2, TTYH3, TUBA1B, TUBA1C, TVP23A, TWF2, TXLNB, TXNDC16, TXNIP, TYMP, TYROBP, U2AF1, UAP1L1, UBA52, UBALD2, UBAP2L, UBASH3B, UBC, UBE2D1, UBE2D3, UBE2E1, UBE2E2, UBE2L6, UBE2R2, UBN2, UBXN1, UBXN11, UBXN2B, UCP2, UGCG, ULK2, UNC13D, UNC93B1, UPP1, UQCR11, USF2, USP15, USP36, USP4, USP7, UST, UTP6, VAMP3, VAMP5, VAMP8, VAPA, VASP, VAT1, VAV1, VAV3, VCAM1, VCAN, VEGFB, VENTX, VIM, VMA22, VMO1, VMP1, VOPP1, VPS13C, VPS26A, VPS26B, VPS29, VPS35, VPS35L, VPS45, VSIR, VTA1, WARS1, WASF2, WASHC2C, WASHC4, WDFY3, WDFY4, WDR1, WDR55, WDR81, WDR91, WIPF1, WSB1, WTAP, XAF1, XPA, XPO6, XYLT1, YBX1, YBX3, YWHAB, YWHAE, YWHAH, ZBTB1, ZBTB10, ZBTB4, ZC3H12C, ZC3H12D, ZCCHC8, ZDHHC2, ZDHHC7, ZEB2, ZFAND2A, ZFAND5, ZFHX3, ZFP36, ZFP36L1, ZFYVE16, ZGLP1, ZMIZ1, ZMYND15, ZNF106, ZNF267, ZNF277, ZNF331, ZNF385A, ZNF438, ZNF703, ZNF710, ZNF804A, ZNF846, ZSWIM6, ZYX, ZZEF1, ZZZ3
